Source: Rummagene, which extracts columns of genes from supplementary tables. Genes are given as human symbols even where the study used another organism, and not in the table's order.

Genes (5): BRD2, CAT, CX3CL1, SERPINA1, TMPRSS11D
Column: v1.xml-Table_2-Specificsubfamily

Paper: PMC3397479
